Paper: PMC6399826
Source: Rummagene, which extracts columns of genes from supplementary tables. Genes are given as human symbols even where the study used another organism, and not in the table's order.

Column: 13578_2019_287_MOESM7_ESM.xlsx-Sheet1-Unnamed_2
Caption: To identify the common DEGs associated with both TSPY overexpression in HuH-**7**  Additional file 7: Table S4. Detailed description of 16 genes potentially regulated by TSPY and associated with prognoses in HCC patients
Genes (12): PRIM1 BUB1 CENPA SPC24 EXO1 RRM2 SOCS2 SLC25A25 CDC25B RAD51 PRC1 CDC45

Column: 13578_2019_287_MOESM3_ESM.xlsx-Sheet1-Table_S2_Differentially_expressed_genes_between_the_male_TSPY-high_HCCs_and_the_male_TSPY-silent_HCCs
Caption: 0.05 between the male TSPY-high group and the male TSPY-silent group of HCC (Fig. **3**)  Additional file 3: Table S2. Differentially expressed genes between the male TSPY-high HCCs and the male TSPY-silent HCCs
Genes (581): MLLT3 KIF23 MAP2 IFT56 MYCBPAP PRELID2 GNGT1 TPTE DCAF4L1 SSX1 MAGEC2 LOC728392 OR52E4 MTMR11 FZD6 ZNF541 OR2AT4 TMEM86B CT47A2 CYP3A7 ARHGAP11B CD200R1L ZNF492 CDC25C CELSR3 PRR11 LVRN ROBO1 CIP2A CXCL16 SLCO6A1 UBQLNL PKD1L2 ANKRD30A ZNF85 POLE2 DCAF12L2 XK RAET1G PRAMEF6 EXO1 SERPINE3 GPR176 ASGR2 UGT1A10 PTGFR TDRD5 RTN4RL2 FEZF1 HGFAC RIPPLY1 SERPINE1 POTEF ACBD7 GPR83 HMMR LRP3 HAPLN1 TMEM253 ASPDH CDH8 DCAF4L2 ERC2 TOPAZ1 RASGRF2 CD163L1 MCM2 MMS22L AMELY APOBEC3B CYP3A4 CDCA8 CHMP1B RBMY1A1 ZNF14 ANGPT1 OIP5 AKR7A3 AKR1C8 CDH18 COL4A3 GABRG2 NKAIN2 ZDHHC1 LHPP C5orf46 OR51Q1 KLHL32 ZSCAN20 MCHR2 ZNF257 COXFA4L2 PPP1R3G SLC44A5 OR52E6 RCL1 TMEM278 TECRL MYO18B ZNF705A SYBU DLGAP2 SLC19A2 ZNF735 ZSCAN31 EGFL8 CDH9 EFCC1 FANCD2 MCM8 ZNF835 MBOAT1 ZNF320 DNAH11 BRCA2 YJEFN3 KPNA7 TMEM121 G6PD SPATA32 SLCO4C1 LRRIQ1 GOT1 LTK CENPE NLRP1 TRIM60 SOHLH2 OR5H6 ZNF883 TLN2 LRP12 SCN4A ZNF454 TBC1D32 SSX5 DDX53 IGSF11 MNS1 LCAT INKA2 ZNF99 RGN PHKG1 ZBBX SERP2 ALOX15 ASPG MAGEB18 ZC2HC1A G6PC1 CBX2 ABCC12 CCL14 CLDN5 MAGEA1 TGIF2LY IGF2 PRDM9 GAGE8 HECW1 MUC15 TMIE DCX MKRN3 SMC2 MDGA2 HPD APLN OR52N2 TSC22D3 AGPAT4 MASP2 CSAG2 TICRR CCNJL SLITRK1 PRIM1 RBL1 RNF17 ZNF287 MIP MAGEA3 SH2B2 OR4N4 OBSL1 CDC45 RFTN1 SEPTIN4 MAGEB2 TTLL13 CNGB3 SEMA4F CHRM3 CATSPER1 DISP2 BUB1B ABCC11 PRKD1 MAGEB16 NTN1 WNK1 ZNF681 NXF2 CA2 FADS2 SLC1A1 HOXA10 TRAM1L1 ZNF300 ELOVL3 ZNF676 LIPC ADPRM ZNF431 CDCA7L ANGPTL4 FUT6 SAMD5 TEX9 BUB1 PRAMEF5 CSPG5 NELL2 DCDC1 ILDR2 MACROD1 PDE6A E2F8 KCNK9 MAGEA6 ELOVL7 OR51B5 CLEC2L ZNF611 FAM124B PDZK1IP1 KCNJ11 NAAA ZNF679 OR5AN1 TSGA13 SSX7 COL24A1 CDKN2A TNFRSF11A OR4M2 KASH5 SSX2 TMEM243 RIMKLB ZBTB26 SPRED3 KBTBD11 BACE2 CUZD1 POF1B SPC24 RAD9B RAD51 PCDHB1 ATP1B2 TAL1 TRIM62 MAGEB10 RAD54L OR8A1 DLL1 STK26 CENPA ADAMTS20 MGAT5 SEMA3A SPDL1 FCGR2B MAGEB3 TFDP3 ZNF43 TDRP SOX2 INCA1 CFP PRSS12 SMC1B ADAM30 TTLL7 ARHGAP28 TIGD4 KCNE2 CEP152 ECT2 ACSM1 POTEC ITGA7 OR8D1 LIN28B BARD1 RCAN3 CBFA2T3 ME1 KIF15 E2F2 NUSAP1 EGLN3 C5orf58 CTAGE6 KNL1 XAGE5 COX7B2 KMO HOXA13 RAC3 ZIC1 MAP3K13 CNKSR2 OR52N1 STIL SNURF KIF18A MAB21L4 OR52N5 ARHGAP11A IL33 RFPL4B CYP2E1 SLC13A5 FSTL5 C18orf54 TEX11 ZNF208 PDHA2 FTCD ZNF853 CSAG1 STRIP2 RAMP3 ZNF727 ZNF311 FFAR4 SLC25A25 TGIF2LX ZNF215 MAGEA12 CD1D TMEM144 VSX1 PKIB MAGEA11 DRAXIN PAGE5 NAA11 OTOL1 ARID3C CCDC171 RTL9 EMX1 DOCK3 CFAP96 IGSF3 SATB1 CNR1 PLCXD2 NBPF15 PACRG ANKRD30BL TRIM36 CSAG3 HROB PFKFB4 TAFA5 CLIP4 PMFBP1 DDIAS ZNF486 INTU ZIC4 GAGE12D FAM178B DACH2 OR11H12 ZFP3 MPL TRAIP NOD2 CDCA7 GPT2 CCL13 CD109 PPP4R3C COL26A1 SCIN SLC22A15 UGT2B11 MCM10 DCAF8L1 SYT1 GLRA3 TP53TG3B EFCAB13 HPX PTPN20 MAGEB6 FOXD2 SZT2 SLC9C2 NLGN4X CTAG2 PLK4 BRIP1 HHIPL2 SGO1 TENT5D CYB5D2 PAPOLB TTK XAGE1B MAGEC3 TMEM67 TCHH CIT CTRL ZNF519 CNTNAP4 STX1A ZNF534 TGM3 SPTBN4 STARD5 RNF133 PPARGC1A TTC22 CIMAP2 SHC4 CCNA2 TSPAN19 ZNF716 MAST1 AGBL2 CARD18 ZNF468 FHDC1 RNF148 MSANTD4 GGT1 CLDN15 SKIDA1 CLSPN ADAMTS6 CCDC163 DPF3 C22orf15 GTSF1 ZIC2 OR8G5 OR2D2 MACIR TAC4 DCAF8L2 MGMT E2F7 ENKUR DMRTB1 GABARAPL1 DNAJC6 CFAP47 POLQ PKDREJ ADORA2B CSMD3 ANKS6 GLB1L3 TREM2 CSMD1 MND1 ZGRF1 CXXC4 CACNB1 ULBP1 FGGY SSX4 CECR2 GRIN2C GPRC6A MAGEA2 MAGEB1 DNASE1L3 RNF135 SLC25A24 CRIP3 CEP97 PLCB1 GABRA3 CYP7A1 CKAP2L TMEM61 DEFB126 C12orf56 MAGEC1 CSAD TRPS1 VCY NAP1L2 RDM1 PDYN MTFR2 CDC25B ALAS1 PRC1 GPR63 ROS1 ELAPOR2 FANCA SOCS2 CCDC110 ADGRD1 SYCE2 ESM1 DEPDC1 ITGAM OR5H2 BAGE SMC4 SLC35D4 ZNF816 APCS NEIL3 FADS3 CDKN2B TCEAL3 XKR3 CXCL12 PLCH1 TXNRD1 LRRC10B ZNF214 PAPPA2 TOP2A CHML CLRN3 DNAJC12 GLOD5 H1-7 FAM133A MAD2L1 AOC2 KCNA4 BBS12 TAL2 MPP3 WDHD1 ZNF98 GARIN1A ATP8B3 AKR1B15 IRGM RRM2 GPRIN1 MSC CENPU GPR158 ZNF595 BRINP3 TUSC3 CSRP2 FMO5 KDM4D GLP2R HUS1B CDK18 C7orf33 NPFFR2 CLEC3B TINAG RAET1E FBP2 TMED7-TICAM2 CYP4A11 MYO5A EME1 SAT2 AUNIP

Column: 13578_2019_287_MOESM1_ESM.xlsx-Sheet1-Table_S1_Differentially_expressed_genes_between_TSPY-overexpressing_and_EGFP-control_HuH-7_cells
Caption: at 24 h after Dox administration, and analyzed in biological triplicates with RNA-Seq strategy [**1**]  Additional file 1: Table S1. Differentially expressed genes between TSPY-overexpressing and EGFP-control HuH-7 cells
Genes (1714): ETS1 IKBKB CARNMT1 C1QL4 FGFBP3 RBP4 CCDC136 NUDT19 RANBP3L NRTN SCN8A HSD17B10 CRTC1 ZNF425 PLA2G7 TRANK1 KBTBD8 GCAT GLIPR1 UCKL1 MARCHF9 SLC33A2 CCDC91 CCR6 ZNF254 DTYMK TM7SF2 SULT1E1 PRRT3 HAMP TRPM4 GABRA2 MBOAT7 CYP2C18 ANGPTL3 ATF3 CPM SYNM EFNB2 LAT NFIX NKX6-3 ZNF394 FCRLA HARBI1 DEXI PKIG SRRM5 ZNF57 PLXNC1 POPDC1 H2BC11 PSME3IP1 LTK MANSC1 ZWINT GPX2 MRTFA PRODH NEURL1B AK3 GADD45A GPR39 TMEM81 PIEZO2 MSMO1 ACTMAP SCARB1 HRG GAMT FKBP11 TCN2 FZD1 NEU4 CRABP2 IL1R2 MAP7D2 FMO4 CHST6 ZNF558 CAV1 PLPP6 RASD1 EBP LONRF3 PRR5 BEND3 EBF4 ZNF18 VEGFD NUTM2G MX2 KLRC3 MDFI CCDC28B GSTZ1 SLC5A9 ACLY ALPK2 SKP2 ZNF691 SIX1 SLC44A2 FZD4 ANKEF1 EPDR1 PLK3 PLIN5 TMEM263 PLCB3 TBC1D2 ZBTB49 SPATA6L PIK3C3 BOK ST3GAL1 CACNB4 TFR2 C1QL1 SNX25 SERPINA6 GALNT5 CCND1 FRAT1 SACK1D PCNA DYNC2I2 ADPRH ABCC6 CA5B NSMAF SH3PXD2B FKBP9 UNK TRIM52 TMPPE RNPEPL1 ZNF776 STON1-GTF2A1L CARS1 AKR1C4 SFT2D3 ZBTB37 TIGD1 BCL6 STXBP1 PLCD3 FOS PLPP7 ZIK1 PLA2G4C FBXO32 FASN CXCL5 C3orf80 HCFC1 ABHD12 FDPS LAMA4 FAM174A SLC39A13 ATP11A ECI1 REX1BD ACSS2 ABCC10 SELENBP1 S100A4 SLC60A2 GPER1 ARHGDIB ORAI3 ARHGEF39 GPR157 ZEB2 EDNRB H2BC21 CENPA MARVELD1 SLC17A8 CRB2 SLCO2A1 AIF1L MCM4 HOMER2 BCDIN3D FGF12 AKAP19 KIF5C BTN3A1 POC1A FOXJ2 KCNC4 PTOV1 SEMA3C EHD3 SEC61A1 CD44 LAT2 CNR1 ZNF7 ATP1A2 PCOLCE IFITM2 FAM171A2 FOSL1 ZNF300 MVK RIMKLA ATP1B2 ZNF816-ZNF321P SCARA3 CNNM1 CAMK2G NPC1L1 FHL3 ZNF772 CYP19A1 POLN FAM185A ORM2 GGT1 KDM6B PECR LUM PLEKHG6 BAG3 MUC13 FOXQ1 RFTN1 PLLP ZSCAN5A CENPE CSRNP1 NR4A3 GPLD1 LYRM9 ACOX2 DYRK1B TFEC GEMIN8 B4GALNT1 RIT1 AFMID PHYHD1 AP1M1 MAFB TMEM184C SOCS3 RORA AGXT2 DET1 UCP1 AKAP3 PROCR PLXNA2 SARS2 SLC47A1 GUSB KDELR3 FAM222A ZFHX4 LPCAT4 SEPSECS INSIG1 USP2 CCDC174 RIN1 GRK5 CRACR2B GPR180 NPAS1 HAAO ELF3 TAS2R5 EGR1 PTPRB GABRR1 FBXO2 KLF10 DLX2 TRIM65 TYMS MRFAP1L2 CARMIL2 MISP C14orf132 CENPU E2F2 PTPRCAP ERICH2 RAB39B SULT1A1 ZNF532 TBC1D8B C21orf58 TRIM25 WDR25 ZBTB16 EXO5 IL18 REEP2 PLEKHM3 LGMN HDAC3 PIMREG UPF3A NCAM2 CEP290 SLC25A42 NEXN HTRA3 SRR ZNF839 TOR1B CRYBG1 SLC6A6 CLPB HYKK VCAN MRRF EVL COQ2 OBSL1 RBCK1 ABCD1 LIME1 IFIT2 YAF2 PHETA2 CYP2U1 CAVIN4 MRPS31 NAT1 TCEANC UGT2A3 RING1 PKLR DNMT3B PBK ERMP1 TRIM21 GRK4 POLE PPM1L SAC3D1 BRCA1 SAMD11 CCDC68 CENPM SREBF1 PTRH1 JUN NBEA FZD9 AP2A2 SLC39A11 NT5DC1 LIMS2 MINDY3 ACMSD HFE TERT ADCY3 BNIP3 BBOX1 DESI1 EEF1A2 CEP192 ARHGEF5 MBD3 GLCE PDLIM3 AQP7 TRPV4 MYLK FHIP1A C9orf40 TMEM54 CA12 CREB5 PIR APEX2 NR4A1 LBH NME3 KANK4 FNDC8 FOXC1 RADX SLC51B BEST1 GPR137B RBMX CTBS RAD51 PRKCA TRMT1L SLC16A9 IDH2 SHLD1 SLC16A13 FAM149A LLGL1 TMBIM4 ZIC5 BHLHA15 UGT2B4 NANOS1 CACNG4 DOCK8 SMC4 C6 TCEANC2 FREM1 SLC19A3 ATP7A APOB BTBD10 NCF2 ANKRD13B ADAMTSL4 UCP2 SLX4IP ANXA6 DPM3 MAP2K2 KLRC2 ZNF774 CEACAM1 BMP8A APOLD1 TTC7A SLF1 R3HDM4 MAPK8IP2 CYFIP2 WDR54 SARDH LRRC75B TMEM154 CD320 B4GALNT2 IDI2 ADAMTS3 RASSF2 PNPLA3 TLE2 CHST13 TLR5 C1orf21 MAGEA8 CERCAM NAV1 VPS35L NOTUM PRX AKR1C1 METTL6 HSPA1L CEL CIDEC SPPL2B DYSF PTPRU PDGFA RNF144A RUFY1 DEPTOR TMEM156 KCTD18 MAP10 ALDH1L1 ZNF777 PPP1R3F DGKH GGH SLC37A2 PC BSG EEF2K MYO1A GTSE1 SRD5A3 DNAH6 KANK2 NCAPG2 SLC19A1 PICK1 RGL3 FOSB SCAMP5 LDLRAP1 FAM219A GRIA2 SLC7A11 CACNA2D4 GDF1 TST SLC16A10 PDIA5 P4HB BHMT SLC4A4 DHTKD1 CENATAC SERPINB8 DLGAP3 ALKBH3 SLC27A3 RASSF1 CRACDL CD68 TBCEL ZNF385B DEPDC5 ABCG8 KLF4 SOD3 CDK1 LMCD1 ELFN1 DTX3 ZRSR2 ERCC4 FGD3 ARSK MAPK8IP3 LMF1 SLAIN1 TRMT44 CYP27A1 THSD1 NAAA RPH3AL CRYM LDLR MMP17 CCDC69 CABLES1 CNN1 NANS ARHGEF19 FOLH1 EHD2 P3H4 BIK ZSCAN26 CXCL10 DPF1 NXT2 PARD6G CNOT11 PDCD2L TP53INP2 GNAL HDAC8 SYMPK TMEM245 ZFYVE16 TP53BP1 ZNF586 RIPOR3 TMOD1 LARP6 LPIN1 PCK2 TICAM1 PRKACB KCTD1 FOXRED2 ASPNAT ECM1 DCHS2 ATP6V0E2 HOXA13 CSRP2 LIPA KLF6 SMPD1 RIMKLB MT1X IL11RA TC2N RPL26L1 ZNF620 HEMK2 RNPEP ZCCHC2 PRKD3 KLHL29 ARSL EPHX1 SP110 PKD2 RARRES2 OCA2 ZNF783 GPC2 SLCO1A2 CCDC77 SOCS2 LSS ACSF2 REEP6 KHK SGCB NEDD9 DUSP1 ACTR5 STAMBPL1 SLC7A8 CHAC1 N4BP2L1 MCM5 CDC50B POLH MED11 DNAH2 IL27RA RBP2 AURKB USH1C EFL1 RNF138 STC2 GPR75 TMEM151A GBP1 STAMBP CYP1A1 DENND2D CNDP2 MMS22L ASH2L NINJ2 CSPG4 IDS ADPRM ATP2A3 TM6SF2 NIPAL2 MTMR6 ZNF860 PYCR1 RMDN2 MT1F TMEM214 NSMCE3 SESN2 KCP GDAP1 APC2 LYRM1 PSMD7 CELSR1 SLC2A10 FBXW5 ZNF653 MEF2D RAP1GAP2 DMKN CXCL8 NADK ROS1 SLC25A25 FBLN5 KIF20B MAGOHB BSDC1 CDHR2 TYK2 MAOB NFATC2IP PARM1 GEM DEPDC7 ZNF649 PCOLCE2 TIGAR GPR153 ANGPTL2 ABTB2 CLCN5 METRNL TEKTIP1 CDC6 INHBA TMEM220 COL9A2 RAD52 AGFG2 ACKR3 PPP2R2B TYSND1 MGLL ALDOC CTSE POLR1F GCHFR PPL DTX4 SMAD6 RBM48 NT5E PLCD1 ZDHHC14 KLHL26 HSPG2 H2AX KIF24 B4GALT2 ERICH5 PLEKHF1 VDR BIRC3 MTHFD2 SLC2A13 ZNF250 L3HYPDH CDC45 GLB1L IRAK1 COBL ECHDC3 PDIK1L PSD4 FOXE1 CCN2 TMEM82 TPCN1 BDNF RDH5 GALNT12 EOLA1 NUDT7 DNAH17 ANXA1 NT5DC2 SSTR1 CHIC2 KCNE3 ADCYAP1 ACSS3 MVP SLC6A19 NPM2 TMEM18 BBC3 PAPLN TRIM13 TPGS1 MYH14 PRC1 EXO1 AS3MT PTPRA KIAA0513 RTL8B NUDT8 VASH2 DALRD3 GDF11 CCDC149 ZNF830 LIPC CPNE2 CHST15 TMCO6 TCF19 ERRFI1 INCA1 SLC23A1 FKBP14 LRRC51 UBASH3B HYAL1 USH2A CXCL12 STRADB SDR42E1 MTFMT ARMCX1 BEX1 QPCT TSSK6 SEC24D ATP2B4 TMEM44 CD36 PLD6 SEC16B EXOC1 LNP1 RBMXL1 ABCB6 BCAR3 SQLE BFSP1 FBF1 RHBDF2 CPA4 ZNF853 ZNF169 EVC PAH ZNF132 SYT7 SERPINA4 PPARA SLC2A4 TESC CLCF1 HAL TTC12 IDNK IQCE MAPK8IP1 MOXD1 SLC22A23 CCDC170 CD55 PARP11 PPP1R15A MELTF FBXL20 FRA10AC1 OAS3 DNAJA4 SCNN1A FAM20C PPP1R26 SDHA ISCA2 FDXR STOX1 MATN3 DENND2C CPA6 HSD3B7 SLC4A5 ZIC1 MTHFD2L TPBG ARSD C1orf115 MAST1 ZNF397 TIMP1 PGLS GCNT3 ZNF460 CYBRD1 MT1G RNF144B PIK3IP1 MINDY4 LYG1 NID2 KLHL36 F7 HELQ CYP39A1 RPP25L SHMT1 ZCCHC24 PKN3 H6PD CDH19 ADARB1 CIP2A ATOSA IL1R1 HIVEP3 PGGHG TGFBI ICA1 ISG20 SERP2 GCNA ESPL1 MAP1S THEM6 MGARP IDI1 UNC5B KAZALD1 MROH7 APPL2 TRAF5 VGLL3 RASSF4 PLCG2 SLC25A1 LGALS2 IFT43 GRPEL2 P4HA2 IFITM3 NEK6 COPG1 CTTNBP2NL CNKSR1 VCF2 PLXND1 HIBADH WDR62 SELL MPI MPP3 MTARC1 OXER1 SHF PTHLH AKAP12 IMMP2L UNC93A ICMT PDK4 IL17RB BUB1 ZNF34 SYF2 ZNF852 ADGRL1 EXOSC10 TMEM102 BBS12 MT1H LOX TBC1D4 AMZ2 EPM2A CYP51A1 IRAG2 SORCS2 ENPP7 GLCCI1 ZNF501 TFIP11 EAF2 TRPM2 OLFM3 PDGFB METTL25 TMEM37 TMEM132A MXD3 CIT SLC9A8 GADD45G YY2 ABHD14A-ACY1 TSGA10 JMY HES6 F2RL1 KCNJ3 ISG15 AKR1A1 HEXD RFLNB CHEK1 RIBC1 PLEK2 CDH24 EFNB3 TAC3 RASL12 TMEM17 ARRDC2 OSMR NAGLU TELO2 EGLN3 KCNG3 NECAB1 ITGB4 ZNF354B SLTM KIF20A TARS1 LZTR1 NPFFR2 LRRCC1 TFB1M MYBL1 RABAC1 TCIM NLRP1 CDH23 ANO4 ATF5 KLF11 TNFRSF9 LIG1 SEMA3B UNKL HEBP1 TMEM164 CLDN7 DRC7 CCNB3 SLC39A5 PIGQ NBR1 CHRNA2 GAK ZBTB48 GBP3 TYW2 NQO2 TUBB1 NAA11 SLC2A2 GCKR ZKSCAN8 ESAM ZNF662 SPEG STK10 TMEM107 SLC13A5 PRKAR2B GAL MANEAL GALM SLC4A1AP DNAH1 JAML KIF2C EGF ASF1B GPRC5A TBC1D22B STARD4 KAT2B P2RY6 MAPK13 ABL2 ZNF26 SDSL ZNF165 GATM KCNT2 UGT2B7 COL26A1 MED18 GSN CHGB DAO TOP6BL P2RX4 CFAP410 IFI27L2 LIMA1 LOXL4 PROZ NPRL3 WIPF1 SEMA6B RBM43 IL11 PARG STOX2 CDKN2C PRDX1 PIF1 GCC1 LGI2 CEP85L PITPNM2 SLC9D1 GABRG1 WNK4 PMM2 ACER2 HBEGF GTPBP6 TMEM144 PXMP4 TMEM150B TSHZ2 FAXC ZNF707 DPYSL2 TAMALIN MEGF10 PDP1 MYBL2 IGBP1 ALDH4A1 PLAU TCP11L2 SERPINE1 KCNAB2 TAF1D WHR1 SKA3 B3GALT6 TK1 LSMEM1 VPS51 H2AZ1 ANXA4 CCDC51 NPM3 DEMA1 SHANK2 TSEN2 CTSV GPATCH2 NR1H3 ANLN C12orf56 LARGE1 LNX1 E2F1 SSTR2 MIB2 HADH RRAGB CHSY3 FAM114A1 SMIM30 PRSS23 PRELID3B JUNB ALDH5A1 NIBAN1 NEURL3 SGSH CACHD1 CRYAB GREB1 ENGASE SPC24 KLHL24 SLU7 DAP ACP5 BRIP1 SHC2 SLC7A10 SAA4 SLC29A2 MYL4 LPCAT1 GPR158 TRPC1 SEPTIN8 WDR24 CAND2 DNM1 FBXO41 SLC6A4 ANKRD1 DAB1 TAFA4 MOCS3 RND2 GFOD1 NPTXR MELK EARS2 FAM174B CDC14A TMEM86B GDF15 WARS1 ALDH3B1 DENND2A ATP1B3 CLDN19 TAMM41 SYCP2 PRR3 ASAH2B PIK3C2B ST3GAL3 BLVRB ZNF17 MTURN PPARGC1A KIF14 ABHD6 TRIM66 CROCC TIMM10B GALNT13 PROCA1 TMEM98 BHLHE40 ZFHX2 STS ZSCAN9 PCSK9 C12orf60 NCAPG THBS1 PDE4A C1QTNF6 FAM110B HELLS ZNF646 KLHL42 IER2 PCNX2 CCN1 FIBIN ACBD6 ZNF484 ZNF730 ADRA2C ZNF74 PIK3R3 EPB41L4B ST6GALNAC2 E2F7 NXPH3 FARP1 HDAC9 DAPK3 COLQ L3MBTL3 MKRN3 RLIM GSTM3 OSBPL1A CIRBP PDZK1 OSBPL7 C1QTNF3 SEMA3G RBM24 RECQL4 TMEM62 PEX6 NCKAP5L PRRG4 GALNT16 GALK1 ACTA1 NCMAP TAP2 C3orf52 TRMT13 RAB37 ZNF883 ZDHHC21 PTPDC1 KLF2 FGFR4 CSTF2T NUFIP1 LRP8 PRIM1 IDUA SLC2A12 SLC25A18 DNPH1 AXL TBCD FADS2 NBPF1 EFHD1 NES VWCE EPS8L3 ZNF264 RNF41 INF2 KLF15 KDM5B FANCI IGFBP4 NECAB3 NAA30 ABCG2 HS6ST1 UBXN2B AKR7A2 ATL1 MYO7A AGMAT TSPAN18 TGM2 LDAF1 SLC5A12 SEMA6C TRIP13 ZNF274 GADD45B SCD MATN2 EPCAM FBXO3 NPDC1 DCP1B SMOC1 ERVMER34-1 TBC1D31 NPIPB13 MT1E MCM6 FOSL2 FBXW8 SLC17A9 DUS4L POFUT1 DBH TMEM64 ZNF688 NUAK2 TTF2 PSMC3IP FBLN7 SMPDL3B ZNF69 VGF HGSNAT TMEM234 NPHP4 AKAP8L UPB1 PLK1 TMEM169 ST3GAL6 CREBRF ISM1 TIPE3 GAA ZNF597 CA2 HID1 TUT7 SLC9A6 FHL2 CPN2 S100P PYGB SHISA4 CIBAR1 AIG1 RBPMS2 NOCT RIDA MCM3 SLC67A1 MKS1 TM4SF5 CDKN1A TXNDC11 ZFP90 DTNBP1 HSD17B7 ACACB GAS2L1 MANF ACBD4 BEX2 SLC2A3 SSR1 PPT1 OXCT1 SLC43A1 CHRNA5 DHCR7 TCFL5 TBC1D2B DDHD2 ELL CCDC154 GC MAN2B2 CTSS SLC2A14 RBL1 ZNF275 MAGEB2 RELB IQCN HIC1 WDR81 SYT11 TRIM44 MRPS33 VAMP4 CNIH2 AACS MAB21L2 FOXD4 ENO2 ZNF630 RND1 FBLN1 CRAT PARVB DPYSL5 FAH LCLAT1 ADM5 TCEA2 MAPK11 COG7 MMP11 VPS11 CSGALNACT2 PPM1H ITGA3 SGMS2 RNF6 PALM3 ABR STEAP1B H2AC11 WDR18 UBLCP1 ZC3H12C UGT2B11 ANKS6 AMOT MOGAT3 TLCD5 SNX29 MT1M ZMYND10 ULBP1 TMPRSS6 PRKD1 PCSK6 PLPPR5 GCNT2 USP38 DGAT2 ZDHHC13 TMCC3 SLCO4C1 SULF2 ACOT11 COL1A1 CXCL6 POU6F1 VWA5B2 SLCO1B3 GYS1 HSPA1B SLC7A1 VWA5A PCLAF RAD51AP1 IFIT5 TENM1 SAMD10 PRPF18 ATP7B GINS4 ADAM23 VMA22 TMEM243 L3MBTL1 AKT1S1 MSH5 IGDCC3 CDC25B FILIP1L MYLK3 ALG12 NEIL3 HLA-C NMRK1 ITGB6 CAMKK2 RPS6KL1 THEMIS2 SMAGP POLA2 NDUFAF1 STK36 POLM SAMD9 PPP1R18 CHST12 ORM1 CLTRN HOXA7 HACE1 DGLUCY MR1 ACAD8 DDX28 PPIP5K1 PCLO GAL3ST1 AP1M2 SERPINA10 NTAN1 MYB FKBP4 FASTKD4 KNTC1 ADGRD1 PIK3R2 DSN1 HEXB CHML CD14 ZNF557 MAPK4 PARP14 UPP1 SMG6 ZNF619 IMPDH1 UNC119B PPFIA3 SKA1 HK1 ABLIM2 RRP7A LMLN DNAJC6 SH3YL1 OR2I1 SPINT1 NGEF HERC5 CMTM4 FUT3 UTS2R OSBP2 FETUB DCLK2 HPN CYLD ABCC3 DDIT4 NTS LIG4 PRNP DUSP8 DNAJC19 GHR LHPP NAGA ZNF671 SLC15A4 HLF ASS1 OLFML3 IER3 SUSD2 HMMR HSPA1A PLOD1 OXTR FAM111B TTC7B HSPA6 TMEM250 CLDN15 FADS6 TCF25 CCDC88C MVD DNAH10 LYPD6 FAM151A EMP1 TBC1D16 FASTKD3 RRM2 HECW2 CPT1A NLGN2 NMI DNHD1 SEMA4G PABPC1L SOAT1 CLMN CLEC2B METRN FADS1 CREB3L1 SCUBE3 FAM120C LDLRAD4 LIN7B CDT1 MCFD2 RHBG CBX6 CORO6 PEX12 PON1 CREG1 TMEM143 SLC25A40 UTP25 NTN4 YIF1A NUP62CL PHTF1 GPAM CORO2A MYORG ABCA5 TNFSF4 TNFAIP3 THUMPD2 CCDC24 KCNJ16 MAP3K7CL EML1 TMEM97 SUSD1 CILP2 NEB SIGMAR1 ABCB4 GLB1 HILPDA TDRD6 SMPD3 MGMT OTUD6B TOR2A HDAC4 PMAIP1 RAB22A APLP1 GXYLT2 DBI TMEM52 ZNF19 DENND10 ZNF462 RCN1 RSKR ERV3-1 FNDC4 RNFT2 ASNS TSPAN8 FLNC MAP2 SYNE2 B9D1 ZNF585A GRIK2 ZNF622 REEP4 BHLHE41 TUBA1A SIGIRR PIM1 ZIC4 CCDC92 PFKFB4 SRRM3 DCDC1 PALM GNG4 SYCP2L AKR1C2 SPC25 MTERF4 C8A CNST SYT2 ZNF185 DUSP4 CLSPN RCOR2 LEF1 ICA1L NUSAP1 ALPK3 TAF9B PPP1R12C RETSAT SERTAD1 MTCL1 KIF26B H2BC4 PKMYT1 ZNF354A ZNF23 F2RL2 ASAH2 MYO1D ZNF175 PDGFRB LRRC49 CEMIP SLC2A6 SIRT4 PCDHB14 FGF19 ADH6 FEM1C STAR DLK1 ZNF581 ENPP1 SLC26A1 EDN1 CPSF4 TGFB1I1 JOSD2 WDR53 PTPRG PTCD2

Column: 13578_2019_287_MOESM1_ESM.xlsx-Sheet1-Unnamed_1
Genes (1724): GCKR C1QL4 HELLS ABLIM2 DDIT4 NLGN2 MTURN LLGL1 NQO2 BORCS8-MEF2B TTC7A DLGAP3 TLE2 RBP4 PLEKHG6 ZNF853 RLIM CCND1 NECAB3 S100P ZNF18 ZSCAN9 TBC1D2B METRN LDLR PALM3 SRRM5 ACACB PRR3 TM4SF5 RASSF4 ZNF354B GSTM3 POLH CAMK2G LAMA4 PROCA1 IL17RB ZNF776 CDC50B DEMA1 MAP2K2 TMPPE SHF DPYSL5 DTYMK TCIM CEP192 COLQ CRTC1 MANF CNDP2 FOXC1 CDC14A MYL4 SLC16A10 MR1 CRACR2B ERCC4 MAP1S SULT1A1 CDH19 LPCAT4 IGDCC3 CLTRN PCK2 MCM4 FANCI PTPRG TNFRSF9 MMP11 GAS2L1 SLC60A2 SARS2 SLC2A10 NANS ZNF772 UGT2B11 CHSY3 CNOT11 SGCB KIF5C YIF1A ARSL ZDHHC21 VGLL3 TBC1D31 PGLS JMY ELL PARG OSBP2 PCLAF RIN1 GAL N4BP2L1 DNAH17 SOCS3 NTN4 APOLD1 PKMYT1 ARHGEF39 TMEM250 MANEAL GPR157 ANKRD1 MTFMT ARSK ERVMER34-1 KCNT2 EFNB2 EXO1 PRDX1 CEACAM1 TIGAR CHIC2 RFLNB SLC2A6 H2BC21 CDC45 KCNAB2 C8A PKN3 ACTA1 EBF4 SERPINA10 RIMKLB REEP2 NBPF1 SLC15A4 ADM5 PBK EPDR1 PIK3C3 TSGA10 RHBDF2 TYK2 AGXT2 TCP11L2 PTPRB MAP3K7CL ANGPTL3 RARRES2 PPP1R15A GRK4 HLF CHRNA5 NIPAL2 IFIT2 F2RL1 WDR54 RBL1 LDLRAP1 LYRM9 UNC119B GPATCH2 CNN1 GPC2 DUSP8 STXBP1 SLCO1A2 LHPP HSPG2 ACTMAP TIMM10B SLC26A1 TIMP1 E2F2 NR4A3 CBX6 FZD9 TMEM18 GLB1 DNAH2 FOLH1 HES6 FOXD4 TRAF5 FAM120C ADGRD1 C1QTNF3 PRKCA CYP2U1 ASPNAT ACACA RASL10B ZNF619 CNST PLXND1 PHYHD1 LMCD1 AKAP3 ABCG2 TSHZ2 GDF11 CLCF1 PRNP MAPK8IP1 ZNF7 RAB37 WIPF1 SERTAD1 KIF26B SERPINE1 CIT S100A4 CCDC68 ACTR5 ACSS3 SIX1 STON1-GTF2A1L ABCB6 DESI1 SLC7A11 AKR7A2 INF2 BHLHE40 MRPS33 MYH14 NBR1 SSTR1 MTHFD2L PHTF1 TMEM52 GTPBP6 SCD SESN2 BOK TRPC1 ZMYND10 PROZ TRIM13 VWCE WDR62 TP53BP1 CREB3L1 TFEC ADAMTS3 PTHLH P4HB TXNDC11 SNX25 LOX ATF3 ABHD6 PLAU CCDC149 ABTB2 SLC4A1AP SLF1 PIGQ ZNF385B RND1 CREBRF GCC1 POLE GLCE KANK2 ICA1 NPHP4 P4HA2 RNF6 ELF3 SLC9A8 KHK NCAPG2 REX1BD PTOV1 OXCT1 DYRK1B SNX29 SERPINB8 CCDC92 OXER1 MAGEA8 SLC67A1 RRM2 IDH2 SIGIRR PLK1 SELENBP1 SMIM30 PLIN5 TARS1 EPB41L4B FRAT1 CD14 ACSS2 CCDC28B MT1H ACBD4 DPF1 BCAR3 RNF138 AKR1A1 OXTR NUDT7 AP1M1 UTP25 UNC93A ESAM LOXL4 BAG3 FBLN1 ABCA5 SMC4 MXD3 GFOD1 ISG15 FMO4 SEPTIN8 SLX4IP CCN1 MX2 MOGAT3 FAM114A1 LZTR1 STEAP1B QPCT FIBIN EPM2A SLC39A13 SPEG PYGB MUC13 MTCL1 BTBD10 OSBPL1A THEMIS2 SLC29A2 HSPA1A NECAB1 SLC39A5 CRAT L3HYPDH SLC2A4 VWA5B2 SMAD6 CLDN19 HSD17B7 KIF2C CYP39A1 STOX1 MVP TAFA4 TFR2 TMEM220 GPAM CHML CTBS BHLHA15 TMEM64 PARP11 EAF2 CA2 PIEZO2 ZNF394 SPC25 APOB CHST12 CRACDL WARS1 PNPLA3 SHLD1 SLC47A1 CENATAC FBXO3 AQP7 MAP7D2 RADX ZNF34 PPP1R18 ZNF250 TMCO6 RANBP3L LBH PCSK9 APEX2 RSKR NR4A1 DYNC2I2 ZNF532 MPI CLDN7 ADCYAP1 RUFY1 KLRC3 CIRBP LEF1 AP1M2 IMMP2L ALKBH3 R3HDM4 ZIC4 TLCD5 TRPM4 PGGHG TMOD1 MSH5 ZKSCAN8 ARHGDIB PRSS23 DNAH10 CYP1A1 THSD1 TM7SF2 GAL3ST1 ZNF229 H2BC11 ERICH2 TMEM81 C1orf21 BDNF FARP1 PLA2G7 TMEM62 B9D1 TOR1B ZFYVE16 C6 ABHD14A-ACY1 ANO4 COL26A1 TYSND1 NEURL1B PSD4 ZBTB16 ZIC1 CYP27A1 AGMAT CRABP2 TBCD INSIG1 BHLHE41 CYP19A1 SAC3D1 FKBP14 POLM DET1 FBXW5 TMPRSS6 SCARA3 NFATC2IP ZNF132 TUBA1A C3orf80 TMEM184C RCN1 STC2 TM6SF2 ZEB2 ZNF57 ALDH3B1 SLC7A10 GEMIN8 TBC1D22B JUN DBH TMEM263 SDHA UBLCP1 CA5B STRADB KCNJ16 LNX1 FGF19 EEF2K MAN2B2 RPL26L1 SLC7A8 JOSD2 PLOD1 NAT1 ANKS6 HERC5 PRKD3 CPN2 YAF2 PKD2 FAM171A2 PTCD2 ACOT11 ZNF586 SMPD1 H2AX PARM1 TAF1D DEPDC7 PLEKHM3 UPF3A GCNA OR2I1 NPTXR TUBB1 PCSK6 ADPRM LRTOMT DGLUCY SYT11 RBPMS2 ZFHX2 DYSF TBC1D16 PCNA MYO1D LTK LARP6 CPA6 LIPC ZNF620 ST3GAL3 RCOR2 SULT1E1 ZNF707 CYBRD1 ZNF354A NLRP1 FGF12 MAPK13 KLF11 NME3 PCDHB14 KLHL24 TMEM245 MYORG PPM1H PPARA CCDC170 PLCD1 PHETA2 SLC2A14 DLX2 PPP1R3F L3MBTL1 FADS1 RBM48 GRK5 HAMP APC2 NRTN SCUBE3 SFT2D3 METTL25 SULF2 PDIK1L SACK1D MYBL2 ACER2 RECQL4 TAS2R5 SLC51B FNDC8 GADD45B FASTKD3 MYB MGARP KCTD1 RTL8B EPOP TMEM97 TPCN1 ADAMTSL4 OLFM3 NXPH3 HEXD CAV1 SLAIN1 NDUFAF1 DNHD1 GCNT2 PFKFB4 RASSF2 ALG12 POFUT1 ADPRH NUAK2 ZNF69 PTPDC1 GBP3 CRYM ATP1B3 NADK PC SQLE CXCL10 ZNF557 FAM185A ZNF646 ZNF397 SHISA4 SLC6A6 ARHGEF5 AURKB CWC25 UPB1 TMEM82 CXCL6 FKBP11 PLA2G4C SAMD11 NEU4 ADH6 RIPOR3 SLC25A40 SLC7A1 DNAJC6 CHGB SHMT1 WNK4 DTX3 RAP1GAP2 DHTKD1 GADD45A CLMN TCN2 IFT43 ZNF730 PIK3R2 TESC PCNX2 DUSP4 RGL3 TPGS1 CORO2A E2F1 BBS12 ZNF671 MPP3 BCDIN3D NUDT8 ZNF462 UNK HGSNAT ZNF300 PPARGC1A AKR1C2 SKA1 ICMT NAV1 PARP14 SEC16B FKBP9 CDH24 TAF9B PRX NID2 NAAA EMP1 COL9A2 HOXA7 PEX6 VDR TMEM107 TNFAIP3 PKIG ATL1 SLC16A9 CENPU ANKEF1 PLXNC1 PICK1 EGF SYMPK SLC33A2 PLPP6 CORO6 PPM1L GABRR1 DMKN PRODH KIF14 TRPM2 PABPC1L LGALS2 CXCL12 PRPF18 DTNBP1 GLIPR1 MED18 TICAM1 COQ2 SLC25A18 FOXJ2 CLEC2B ISM1 GPR39 CLPB LRP8 RAD51 MRRF CNR1 COPG1 NAA30 TMEM154 ALDOC VAMP4 TRIP13 ZNF839 GABRG1 RIBC1 HACE1 HYAL1 CHAC1 GDF15 CCN2 SYNE2 CPNE2 TMBIM4 NUTM2G CCDC154 ZCCHC24 GALNT12 UCKL1 CREB5 MINDY4 BEX2 SYNM DCP1B PTRH1 SLC44A2 TMEM234 AMOT SELL RASD1 SKP2 CILP2 MEF2B PYCR1 PDLIM3 SCARB1 TMEM164 BIRC3 SPPL2B IL1R1 PARVB GPX2 ANGPTL2 NKX6-3 EPCAM ESPL1 SDSL SLC43A1 NGEF CEP85L FOSL1 FHL3 ZNF484 FCGBP SLC37A2 PLK3 KLF2 TLR5 CAVIN4 MBOAT7 TBC1D8B MMS22L GBP1 VPS11 EOLA1 PDK4 MDFI C9orf40 MAPK8IP3 FOXE1 TRMT44 CRYAB CEP290 NCAM2 PDP1 ENO2 IRAG2 ABCC6 ZFP90 FASTKD4 NFIX LARGE1 DCHS2 LIMS2 TRMT1L GHR ZNF783 MTERF4 FBLN7 GTSE1 HIBADH HSPA1L DPM3 THEM6 FADS2 IFITM2 CNNM1 FOXRED2 DCDC1 TAP2 TMEM37 PCOLCE2 NINJ2 TFB1M HILPDA SARDH FETUB IL11RA TRIM21 ASAH2B PAPLN SEC61A1 ERMP1 ANXA6 BIK FBXO32 ZNF691 GNG4 NEDD9 ENPP7 EXO5 GRPEL2 MELK SMPD3 MTARC1 RPP25L IMPDH1 FUT3 F2RL2 BBC3 ZNF165 FHIP1A ZNF185 RORA SRRM3 GREB1 AS3MT CEMIP UGT2A3 SCN8A HDAC4 CHST13 TENM1 MOXD1 VCF2 UHRF1 TPBG UBASH3B PMM2 RASSF1 IGBP1 ARSD CSRNP1 USP2 HEBP1 RAB39B SYCP2 GPLD1 EPHX1 ZNF169 CCDC69 ACP5 STK10 SLC16A13 FAM111B GXYLT2 NAGLU HOXA13 ATP7A LDLRAD4 SLC25A42 BNIP3 MELTF ADGRL1 GPR180 IDI1 ECM1 EDN1 INCA1 GCHFR BSG ENPP1 FASN GPR75 OBSL1 HIC1 ZNF662 FAM174A MYO1A COBL PDGFRB ISCA2 FGFBP3 TRIM52 STK36 PLPP7 KCNG3 ACAD8 ITGB6 DPYSL2 BFSP1 ATF5 CMTM4 SH3YL1 GALNT13 C21orf58 GDF1 KDM6B EFHD1 NT5DC1 RBMX CDC6 POC1A GPR153 ZNF254 SLC25A1 C12orf60 H6PD STAMBP CIDEC KCNJ3 VWA5A DAB1 ZRSR2 STAR SLCO2A1 SSTR2 CD36 ZSCAN5A BEST1 ZNF649 THBS1 MIB2 FBXO2 DCLK2 CEL PXMP4 SIGMAR1 PEX12 CACNG4 CCDC51 LRRC49 CCDC88C GALK1 SAMD10 PSMC3IP ZNF74 H3C3 PTPRA C1QTNF6 CHEK1 TUT7 WDR81 EHD3 RIDA RAD51AP1 ASS1 TEKTIP1 ZNF777 PKLR CNIH2 POU6F1 MAPK4 NUSAP1 RMDN2 SEMA3G KLF4 RNF144B CD44 CARS1 TCFL5 AKT1S1 C1QL1 FOXQ1 GSN CPM FKBP4 ZNF830 FZD1 CENPM USH1C KLHL42 NEB FBXW8 PIK3C2B SEMA3B P2RX4 TIPE3 STOX2 METRNL GPR137B FBF1 GADD45G PMAIP1 IFIT5 CENPE SAA4 NUDT19 PTPRU MATN2 IRAK1 LAT METTL6 FILIP1L CACHD1 DAP SEMA6B SMOC1 AKR1C4 PLXNA2 SOAT1 UGT2B4 ZNF26 SREBF1 SLC2A2 APPL2 FAM110B SLC13A5 TAMM41 THUMPD2 AKAP19 MT1X CDHR2 RASL12 CDKN1A ANXA4 PIR TST SEMA6C SCNN1A CAMKK2 MYBL1 CDKN2C CTSS TBC1D4 MAST1 TELO2 DAPK3 ABCB4 MT1M SAMD9 SORCS2 ECI1 PSME3IP1 CCDC91 FDPS AKR1C1 TMEM150B DUSP1 LPCAT1 NUFIP1 SYF2 KAT2B SLC9D1 NCF2 UCP2 BLVRB CCDC174 HID1 MT1E PCOLCE NMRK1 HAL MARVELD1 OLFML3 MINDY3 ZNF585A CHRNA2 ACSF2 HSD3B7 MYLK ABL2 COL1A1 ZDHHC13 ZNF19 ICA1L ZNF23 CSPG4 DEPDC5 IL18 RDH5 DNPH1 B4GALT2 SRR NTS ARMCX1 TCEANC2 MATN3 EVC IDNK KLHL26 OSMR GRIA2 C1orf115 STARD4 YY2 HYKK TRIM66 TYMS LYRM1 MVK CXCL5 LIN7B GAMT PLCD3 MKS1 TMEM98 PRKD1 BMP8A ATP2A3 ISG20 AACS ORM1 ASF1B PON1 DALRD3 AFMID POLR1F RPH3AL ABR RFTN1 GPRC5A SLC25A25 KIF20B TCEA2 TAMALIN RBCK1 ZNF175 MED11 POLN DGAT2 NPM3 SUSD2 TMEM17 PLLP AIF1L GLB1L TMEM243 PRELID3B GALNT16 CAND2 HOMER2 ERICH5 ADAM23 ANKRD13B SLC2A12 CIBAR1 NPFFR2 DUS4L HSPA1B LYPD6 PPP1R12C NANOS1 VASH2 IDS TMEM144 ABCG8 RBM43 NEIL3 MGLL SHC2 PPP1R26 PLEKHF1 HFE RNPEP BBOX1 KCNC4 TSEN2 CCDC77 ROS1 UBXN2B MANSC1 CD55 GABRA2 ZNF581 CYP51A1 ZNF275 MGMT OAS3 GC EGLN3 DHCR7 RAB22A DENND2C LONRF3 ABHD12 MROH7 UNKL RPS6KL1 UGT2B7 NEURL3 TOP6BL CPA4 RNF41 SLC4A5 DGKH ZNF883 TMEM151A HK1 PLEK2 OTUD6B TAC3 ZNF622 CTSE PDGFA UCP1 UNC5B ANLN CARNMT1 ALPK3 ZWINT FCRLA PLPPR5 ELFN1 LRRCC1 HEMK2 GGH MAGOHB KCNE3 FLNC FAM20C COG7 IFITM3 AK3 PPL USH2A SDR42E1 KLF6 CSRP2 LPIN1 FZD4 SLC22A23 DGKK GCAT NPDC1 FBXL20 ZBTB37 SYCP2L PIMREG BSDC1 PLD6 EHD2 CENPA WDR53 KCP TMEM156 KLHL36 TCEANC GPR158 ATP1B2 CXCL8 TRMT13 DENND10 SEC24D DSN1 RING1 VCAN HS6ST1 NUP62CL AIG1 KIAA0513 ACOX2 IKBKB SLC5A12 CRB2 GRIK2 PRKAR2B GCNT3 SEPSECS ADARB1 NES TRIM44 MEF2D TMEM86B ECHDC3 NAGA EFNB3 TRANK1 CELSR1 PSMD7 MOCS3 HDAC9 PDE4A TMEM102 DDHD2 ZNF597 SUSD1 ZIK1 PTPRCAP DAO PECR TMEM143 ULBP1 SLC23A1 ACLY CDC25B SYT7 LRRC75B HTRA3 TSPAN8 MISP GDAP1 P2RY6 H2AC11 CD320 ZNF688 NEXN HCFC1 VMA22 SP110 ZNF774 PALM MTMR6 KBTBD8 FNDC4 NCAPG HSD17B10 ERRFI1 PRRT3 LYG1 IQCN KNTC1 NT5E DENND2A TMEM132A ZNF17 RIMKLA TTF2 PRR5 DDX28 PRRG4 ATP11A DNAH6 POLA2 SLC2A13 DNM1 MRPS31 IFI27L2 SERPINA6 KLF15 TMCC3 F7 ZNF264 AXL TOR2A FOSB FGFR4 PPP2R2B NR1H3 LSS B4GALNT2 CCNB3 ALPK2 ADRA2C ATOSA GUSB TGFBI ASAH2 PRIM1 LIMA1 ASH2L MARCHF9 NCMAP TGM2 PPFIA3 BUB1 LMLN MAB21L2 NAA11 ARHGEF19 VGF TTC12 HDAC8 VPS35L FBXO41 ORM2 SLCO4C1 P3H4 UTS2R VEGFD MCM3 CA12 FAM151A GSTZ1 SLC2A3 TCF19 PDPK1 CREG1 HDAC3 PIK3IP1 SEMA3C GINS4 EGR1 CACNA2D4 SH3PXD2B MAPK8IP2 IER2 PIF1 DNAH1 NPAS1 FAM222A MCM6 FHL2 JAML NIBAN1 NCKAP5L AKAP12 ZNF488 TMEM44 ITGA3 HELQ SLC6A19 ATP1A2 NPRL3 MSMO1 ZFHX4 BCL6 ORAI3 FDXR SLU7 GAK TGFB1I1 L3MBTL3 GLCCI1 HSPA6 B4GALNT1 SRD5A3 CNKSR1 WDR18 ZNF860 EXOSC10 MRTFA BTN3A1 CFAP410 MAPK11 SOD3 GEM SIRT4 TK1 ALDH5A1 GPER1 TNFSF4 MT1G IGFBP4 DTX4 SLTM HLA-C CTTNBP2NL NT5DC2 ASNS CLCN5 SLC17A9 ST3GAL1 TCF25 CPT1A FADS6 DOCK8 HEXB CPSF4 TDRD6 IL1R2 MAFB AKAP8L TP53INP2 RABAC1 SOCS2 ST3GAL6 USP38 BEND3 ZC3H12C LNP1 ABCD1 RBP2 STS UPP1 ALDH1L1 TYW2 FGD3 SLC19A3 TMEM214 FOS TXNIP GAA IDUA TRIM25 RNPEPL1 ERV3-1 EVL CCDC136 CERCAM ZCCHC2 NEK6 AGFG2 LGI2 OSBPL7 SMPDL3B PLCB3 SSR1 ZNF274 TRPV4 ZNF460 ETS1 TIGD1 MAP10 ARRDC2 MT1F IQCE HECW2 TUBB8 CLDN15 GALM E2F7 SLC27A3 INHBA FAXC DLK1 MCM5 BRCA1 AMZ2 TC2N MVD CIP2A RND2 DNAJC19 DNMT3B ZNF501 KAZALD1 DEPTOR IL27RA NPC1L1 GYS1 MYLK3 HIVEP3 IER3 MTHFD2 KANK4 RRAGB FEM1C PDIA5 RIT1 TBCEL APLP1 LGMN LIPA CABLES1 B3GALT6 RHBG SMAGP CYP2C18 SERPINA4 CSGALNACT2 SERP2 TSSK6 ALDH4A1 NOCT SLC6A4 SKA3 FAH HADH PLCG2 VPS51 ATP7B SLC19A1 CDH23 HRG MKRN3 MAOB GNAL DBI NPM2 BEX1 KLF10 TRIM65 RAD52 SCAMP5 SEMA4G LSMEM1 LAT2 KDELR3 H2AZ1 LMF1 IDI2 CTSV FAM149A HAAO ITGB4 TFIP11 RRP7A FAM219A DENND2D KIF20A LIG4 ZIC5 TTC7B LIME1 NSMAF TBC1D2 PRKACB FREM1 KLRC2 HMMR ST6GALNAC2 HARBI1 ATP2B4 ZNF653 NBEA ZNF852 NSMCE3 CDT1 PRAG1 MMP17 GALNT5 CCR6 BRIP1 KCTD18 EML1 REEP4 BHMT PCLO CLSPN SLC4A4 TERT KLHL29 FAM174B ABCC10 GGT1 SLC17A8 DRC7 ACKR3 EDNRB ZBTB49 CACNB4 RETSAT C12orf56 TMEM54 IL11 LUM PAH PARD6G RNFT2 NOTUM EARS2 LIG1 CYLD SPC24 MBD3 LDAF1 RBM24 ZNF558 MAP2 ZNF425 ADCY3 NTAN1 KDM5B H2BC9 PPT1 CARMIL2 RNF144A ACMSD EXOC1 FBLN5 SLC39A11 SGMS2 KIF24 PIM1 MEGF10 POPDC1 CROCC CSTF2T AP2A2 ZNF630 WHR1 JUNB ZDHHC14 SPINT1 CDK1 PDCD2L NMI C3orf52 EBP PDZK1 TMC6 CYFIP2 TSPAN18 ABCC3 CHST6 GATM ENGASE DNAJA4 PITPNM2 REEP6 RBMXL1 STAMBPL1 PDGFB SLCO1B3 MYO7A PIK3R3 SLC5A9 LCLAT1 C14orf132 CHST15 DEXI EEF1A2 MAGEB2 FOSL2 CCDC24 WDR25 WDR24 SLC9A6 SMG6 TMEM169 ATP6V0E2 HPN PPIP5K1 MCFD2 NXT2 EPS8L3 OCA2 ANXA1 RELB SGSH SPATA6L ZBTB48 SYT2 SHANK2 HBEGF FRA10AC1 PRC1 CD68 PROCR

Column: 13578_2019_287_MOESM4_ESM.xlsx-Sheet1-Table_S3_DEGs_commonly_correlated_with_the_TSPY_expression_level_in_both_HuH-7_cells_and_clincal_male_HCC_samples
Caption: comparing these DEGs in HCCs to those derived from HuH-7 overexpressing TSPY (Fig. 2a), **4**  Additional file 4: Table S3. DEGs commonly correlated with the TSPY expression level in both HuH-7 cells and clincal male HCC samples
Genes (47): NEIL3 ROS1 LTK CLSPN CDC25B HOXA13 HECW1 EXO1 ZIC1 PRIM1 CXCL12 RRM2 PFKFB4 MAST1 FADS2 ZIC4 SLC25A25 E2F7 BRIP1 E2F2 C12orf56 SMC4 EGLN3 NUSAP1 PPARGC1A DCDC1 SERP2 CENPA BUB1 PRC1 CIT CDC45 NLRP1 SLCO4C1 SOCS2 CIP2A PRKD1 ZNF853 RIMKLB UGT2B11 RBL1 DNAJC6 CENPE RAD51 HMMR SPC24 CSRP2
